Source: Rummagene, which extracts columns of genes from supplementary tables. Genes are given as human symbols even where the study used another organism, and not in the table's order.

Genes (39): AHNAK2, ALMS1, ANKRD36C, BEST1, BSN, C11orf96, CNNM1, DLX5, EGR1, EREG, FAM53A, FBXL22, GPER1, GRIP2, H2AC7, HMCN1, IER3, LCNL1, LRP2BP, MATCAP2, MXRA5, MYCBPAP, NIPSNAP3B, PRSS35, RASGEF1A, RGS11, RHOJ, RIMS2, RUMY4, SAMD3, SLC43A2, SLC9B1, STYK1, SUN3, SYNE2, SYNPO2L, ZNF233, ZNF433, ZNF462
Column: ijms-21-07069.nxml--2_45_GHz_CW
Caption: for detection of candidate transcripts, using commercially available inventoried primer probe designs, listed in **Table 5**  Candidate transcripts selected for the validation by qRT-PCR. Inventoried primer probe designs were usedRMRPALMS1BSNSYNE2AHNAK2

Genes (27): ADAMTS13, AHNAK2, ATF7IP2, BEST4, CNBD2, CRACD, CXCL3, EGR3, ENO4, GOLGA8B, HOXC11, KLKB1, LIF, MDFI, OLR1, PANO1, PAPLN, PDZD4, PPP1R9A, PRUNE2, PTGER4, PTPRQ, RNF175, SLC16A13, TMEM121, TNFRSF25, VAMP1
Column: ijms-21-07069.nxml--2_45_GHz_PW

Paper: PMC7584027
